Paper: PMC12891010
Gene lists read by software from the paper's tables and supplementary files (Rummagene). Names were converted to human gene symbols, whatever the organism studied; row order is not kept.

Column: 11899_2026_Article_773.nxml-Table_1-Gene
Genes (6): SH2B3 TP53 ASXL1 TET2 EZH2 SRSF2
